Source: Rummagene, which extracts columns of genes from supplementary tables. Genes are given as human symbols even where the study used another organism, and not in the table's order.

Genes (7): EPAS1 NGF KRAS MCL1 VEGFA GPR87 HDAC1
Column: cells-10-03348.nxml--SiRNA
Caption: factors such as Gli1 in inhibiting PC proliferation and viability [339]. Figure 4 and **Table 3**  Co-delivery systems for siRNA in PC therapyK-RasVEGFHIF-1αKRASEPAS1GPR87NGFMcl-1HDAC1K-Ras

Paper: PMC8699513
